Gene lists read by software from the paper's tables and supplementary files (Rummagene). Names were converted to human gene symbols, whatever the organism studied; row order is not kept.

Genes (12): IL7 IL10 IL5 CCL5 IL9 IL4 IL13 IFNG IL6 IL2 TNF IL17A
Column: v319.xml-Table_II-Cytokine; v319.xml-Table_III-Cytokine

Paper: PMC11062815
